Source: Rummagene, which extracts columns of genes from supplementary tables. Genes are given as human symbols even where the study used another organism, and not in the table's order.

Genes (13): P3H1, TSC2, KAT6B, EFTUD2, PHF8, ARID1A, SMARCE1, MED13L, WDR26, SF3B4, DKC1, NF1, UBR4
Column: 13073_2024_Article_1381.nxml-Table_1-Gene

Genes (37): PRG4, SMARCE1, FRMD7, RIPK4, NF1, EFTUD2, MED13L, BRCA2, FBN1, SMAD3, ARID1A, PURA, P3H1, KAT6B, UBR4, TP53, MSH6, DCTN1, FOXG1, WT1, DKC1, TNPO3, PPP1R12A, SF3B4, TSC2, TMEM127, PHF8, PRPH, AIP, BRCA1, GAA, SON, MECP2, WDR26, TERT, TAOK1, PTEN
Column: 13073_2024_1381_MOESM2_ESM.xlsx-Table_S1-Unnamed_4

Paper: PMC11382415
